Paper: PMC12177736
Source: Rummagene, which extracts columns of genes from supplementary tables. Genes are given as human symbols even where the study used another organism, and not in the table's order.

Column: LSA-2025-03264.nxml--Protein_marker
Genes (5): AIF1 CD163 DCX GFAP TMEM119
